Gene lists read by software from the paper's tables and supplementary files (Rummagene). Names were converted to human gene symbols, whatever the organism studied; row order is not kept.

Genes (114): WT1, EGFR, KDR, TERT, CHURC1, NSUN5, MAP2K2, TSC1, AKT2, PRKAR1A, GNAQ, PTCH1, KDM6A, TNFAIP3, PIK3CA, RET, BAP1, ATM, FAS, SOCS1, MITF, MET, KIT, BRAF, GNA11, KMT2A, DRAM1, KRAS, TET2, IGF2BP1, IDH1, MYC, CARD11, EZH2, PDGFRA, MSH6, SMARCB1, PAX5, CDKN2A, TSC2, NKX2-1, MDM4, TRAF7, ALK, BCL6, RNF43, SOX2, CREBBP, NFE2L3, AXIN1, STK17A, FGF2, CCNE1, NF1, SEC24A, RB1, APC, MEN1, DICER1, NF2, GNAS, BRCA1, CTNNB1, TP53, PTEN, NOTCH1, SMAD4, CCND1, STK11, TSHR, MYD88, NRAS, FGFR3, AKT1, TXNL4A, MYCL, ERBB2, SUFU, MAX, MAP2K1, MLH1, MSH2, HRAS, CD47, NFE2L2, FBXW7, VHL, SMO, CDKN2C, RTCA, FLT3, EP300, BRCA2, REL, MYCN, STAT3, GATA3, HNF1A, SETD2, NOTCH2, CDH1, MAP2K4, CYLD, NFYA, ABL1, CEBPA, CCND2, RAB10, FGFR2, SMARCA4, PIK3R1, MDM2, JUN, AMER1
Column: 12864_2018_4903_MOESM2_ESM.xlsx-Table_S1-Unnamed_1
Caption: We predicted the CS profiles of 114 cancer-related genes [11, **2**]  Supplementary tables. It includes all supplementary tables. Table S1.List of 114 cancer-related genes. Table S2. Summary of the 33 cancer types. Table S3. Summary of the reported 33 genes involved in 77 events of tumor-specific cleavage patterns. Table S4. Details of all CSs involved in the reported 77 APA events. Table S5. Mapping relations between diseases in TCGA and those in COSMIC (Supplementary Methods). (XLSX 235 kb)

Paper: PMC6045855
